Paper: PMC3365361
Source: Rummagene, which extracts columns of genes from supplementary tables. Genes are given as human symbols even where the study used another organism, and not in the table's order.

Column: 13148_2010_Article_1.nxml--Target_gene_1
Caption: and whose target are oncogenes are classified as tumor suppressors as summarized in Table **1**  Tumor suppressor and oncogenic miRNAs and their target genes: The biological role of individual miRNA is correlated to the function of its target gene. IRS insulin receptor substrate-1 (oncogene), AT1R angiotensin II type 1 receptor, which is responsible for the activity of the main effector hormone, LATS2 serine/threonine-protein kinase (which is involved in P53 function), HES1 hairy and enhancer of split (tumor suppressor), E2F1 transcription factor (plays a crucial role in the control of cell cycle and action of tumor suppressor proteins)P53LATS2AT1RHES1E2F1P27
Genes (5): LATS2 IFI27 E2F1 TP53 HES1
